Paper: PMC10173849
Gene lists read by software from the paper's tables and supplementary files (Rummagene). Names were converted to human gene symbols, whatever the organism studied; row order is not kept.

Column: PUL2-13-e12231-s001.docx-0-Gene_Name
Caption: manufacturer's protocol. mRNA expression levels were quantified using TaqMan primer/probe sets (Supporting Information: Table **1**)  Supporting information  Click here for additional data file
Genes (7): PTGER4 PTGER1 PTGER3 ID1 ID2 TAGLN ID3

Column: PUL2-13-e12231-s001.docx-0-Gene_Symbol
Caption: manufacturer's protocol. mRNA expression levels were quantified using TaqMan primer/probe sets (Supporting Information: Table **1**)  Supporting information  Click here for additional data file
Genes (13): PTGER1 ACTB ACTA2 TAGLN CNN1 ID1 ID3 PTGER2 PTGER4 TBXA2R ID2 PTGER3 PTGIR
